Paper: PMC6649909
Source: Rummagene, which extracts columns of genes from supplementary tables. Genes are given as human symbols even where the study used another organism, and not in the table's order.

Column: rky014_supplementary_table.docx-0-Unnamed_1
Caption: HLA-B27− SpA patients. The levels of IL-23 and IL-10 were similar in both groups (**supplementary Table S1**)  Click here for additional data file
Genes (14): TNF HSP90AA1 XBP1 ATG5 DNAJB9 HSPA5 MAP1LC3A ATG16L1 IL10 DDIT3 IL12A ATG12 HSPA8 IL23A
